Paper: PMC9841165
Source: Rummagene, which extracts columns of genes from supplementary tables. Genes are given as human symbols even where the study used another organism, and not in the table's order.

Column: mmc2.xlsx-Vascular-Vascular_Genes
Genes (26): COL4A1 IFITM1 COL6A2 COL1A1 LAMA4 COL6A1 COL4A2 NID1 BGN ARHGAP29 MYO1B GGT5 PDLIM1 CFH COL3A1 MGP LAMC1 CCN2 FN1 DCN GNG11 UACA FRZB APOLD1 CALD1 CD248

Column: mmc2.xlsx-Mesenchymal-Mesenchymal
Genes (200): COL4A1 LUM CTHRC1 FOXC2 IL15 MGP SGCG FBLN5 ID2 COL12A1 TAGLN MATN3 MSX1 MMP14 LAMA1 PLOD1 CCN2 SPP1 NTM LGALS1 CXCL1 FN1 SCG2 FERMT2 CD59 CAP2 MYL9 TGFBR3 COLGALT1 COL5A1 CALD1 GEM ITGB1 ITGA2 CADM1 MXRA5 IL32 FBN1 SERPINE1 ITGA5 TIMP3 TNFRSF11B IL6 PPIB GPX7 COL11A1 MMP3 VIM SPOCK1 CRLF1 DCN TNFAIP3 DAB2 IGFBP4 PDGFRB TNFRSF12A DPYSL3 LAMA3 COL7A1 TGFB1 SDC4 TPM2 LAMC2 TGFBI EDIL3 COL16A1 DKK1 COL1A1 CD44 CDH11 RGS4 NOTCH2 TPM4 ENO2 MYLK APLP1 PRSS2 CXCL6 BDNF ITGAV SAT1 FUCA1 MAGEE1 NT5E TFPI2 CDH2 SGCB FZD8 CXCL12 FMOD MEST TPM1 WIPF1 FBLN1 VEGFC THBS1 VCAN PVR ITGB5 ECM1 BASP1 GADD45A FGF2 INHBA TGM2 GLIPR1 MMP1 PMP22 BGN COL6A3 SDC1 MMP2 CALU VEGFA LRP1 ELN PDLIM4 GREM1 SERPINH1 VCAM1 SGCD CCN1 CAPG PRRX1 FLNA COL6A2 SLIT2 SNTB1 FAS MATN2 ACTA2 SNAI2 PLOD2 JUN GAS1 CXCL8 COL8A2 SFRP4 PFN2 BMP1 ITGB3 NNMT MCM7 PCOLCE LAMC1 NID2 IGFBP2 SERPINE2 MFAP5 SLC6A8 SLIT3 ANPEP COL3A1 GADD45B COL4A2 SPARC WNT5A THBS2 LOXL1 PLAUR FAP CDH6 LOX PMEPA1 LOXL2 THY1 PLOD3 ADAM12 EFEMP2 COPA FSTL3 OXTR PTHLH COL5A2 TNC ABI3BP HTRA1 QSOX1 TIMP1 AREG P3H1 DST LAMA2 ECM2 POSTN PCOLCE2 EMP3 LRRC15 FBLN2 GJA1 PTX3 COMP IGFBP3 COL1A2 COL5A3 GPC1 FBN2 RHOB FSTL1 SFRP1

Column: mmc2.xlsx-TGFBETA-TGFβ
Genes (54): CDK9 KLF10 NCOR2 UBE2D3 ENG XIAP HIPK2 SPTBN1 ID2 NOG ID1 ID3 RHOA FNTA SMAD7 SKIL TGIF1 CDKN1C WWTR1 BMP2 PPP1R15A SLC20A1 RAB31 SMAD1 SMURF2 SERPINE1 TRIM33 BMPR1A BMPR2 CTNNB1 FKBP1A IFNGR2 SMAD6 LTBP2 SMAD3 TJP1 TGFB1 HDAC1 TGFBR1 APC LEFTY2 SKI ARID4B PMEPA1 THBS1 JUNB ACVR1 BCAR3 FURIN PPM1A MAP3K7 SMURF1 PPP1CA CDH1

Column: mmc2.xlsx-Macrophage-Macrophage
Genes (52): DSE CD74 THBD DOK3 PLBD1 SH3BGRL HLA-DRB5 IFITM2 PIM1 S100A11 IL10 EMB TGFBI TMEM123 ARG2 SPINT2 CYBB LYZ CYRIA BHLHE40 IL1RN METRNL FXYD5 NFIL3 SAMHD1 MS4A7 FPR3 HLA-DMB CYTH1 TREM1 PLTP TNFSF13 VOPP1 IQGAP1 HLA-DQA1 SLC66A3 KYNU FOSL2 GPR132 CREM SYNGR2 GPR65 CIB1 CD93 MS4A6A CIITA MXD1 PDE4B FGR PLAC8 ITGA4 PTPN7

Column: mmc2.xlsx-GSC-Glioma_Stem_Cell
Genes (263): PEF1 PSMA2 TP63 RBPJ SOX17 XRCC5 PUS7 PSMD13 WNT10A TBX2 NRTN LBH PSMB11 LMO2 PDX1 PSMA6 DNMT3L KITLG CFL1 SEMA4D SOX10 EFNB1 OVOL2 PSMC3 TAFA1 EDNRB PTN ARB2A PHACTR4 HTR2B TBXT HOXB4 EOMES SOX21 SEMA4B PSMB1 RUNX2 SEMA5B PDGFRA ZFP36L2 PSME4 PSMD9 ANXA6 PSMD6 PSMD4 GATA6 SNAI2 PSMD5 LIF SEMA3B HNRNPU PSME1 GPM6A ELL3 KBTBD8 H1-8 EDNRA BATF SEMA4F PSMA7 MYB NOLC1 FOLR1 PSMD11 EDN3 LMO1 HAND2 MEOX1 SEMA3D PTPRC PSMC1 RBM24 PSMC6 SOX6 TP53 MSI2 PSMA1 GDNF TP73 PSMD2 PSMF1 PUM1 PDCD6 PHOX2B NRP1 SOX11 SOX9 EIF2AK2 TCF12 TEAD2 NUDT21 SOX5 PSMB8 PRKDC SMAD4 PHF5A BMP4 PSMD1 SEMA3E LIN28A SEMA6B PSME3 FRZB PSMA4 GATA1 TCOF1 CORO1C ERCC2 PRICKLE1 PSMB4 TAFA3 PSMD14 WNT8A PSMB7 DHX36 MTF2 TBX5 SEMA3C OCIAD1 PITX2 CBFB FOXO4 OSR1 SMO ERBB4 GREM1 SEMA3F HOXA7 TAPT1 ACVR1 MAPK3 TWIST1 NSUN2 PSMD10 JAG1 METTL5 KDM3A PSMB10 ZEB2 SETD6 KLHL12 CYP26C1 EEF1AKMT4-ECE2 WNT7A PSMB3 NRP2 MLLT3 PSMB6 SP7 LDB1 BMPR1A TACSTD2 WNT3 PSMB5 LTBP3 KMT2A PSMA8 ALX1 GSC LRP6 SEMA4C RUNX1 SRF NFE2L2 PSMD12 HIF1A PAX2 HES5 SEMA6A SIX3 PSMD8 GATA4 CDK12 KIT SOX8 KDM4C STAT3 GATA3 ITCH TAL1 SFRP1 ISL1 PSMD7 ASCL1 ZNF281 HNF1B ESRRB A2M FGFR2 POU6F2 NRG1 WNT3A METTL3 PSMC5 FZD1 MAPK1 SEMA3G PSMA5 CDK6 PSMC2 MYOCD RET YAP1 REST BCHE PSMB2 SETD1A TCF3 SEMA6C TRIM6 SEMA4A PSMC4 JARID2 SHH NTF4 CHD2 HSPA9 EPCAM SEMA5A N4BP2L2 UFL1 ESR1 PSMB9 TBX1 FN1 TGFB2 MSX1 YTHDF2 PWP1 FBXL17 MSX2 RDH10 OSM PSME2 FOXC1 HES1 BMP7 LAMA5 SEMA3A SEMA4G FOXA1 NELFB SEMA7A FOXC2 SHC4 ALDH1A2 ACE SEMA6D HMGA2 GATA2 CDK13 EDN1 MEF2C GBX2 PSMA3 SETD2 NOTCH1 LMBR1L EPOP PSMD3 SOX18 NKX2-5 ABL1

Column: mmc2.xlsx-Hypoxia-Hypoxia
Genes (200): KIF5A AKAP12 FBP1 CDKN1C LOX PFKL P4HA1 CAVIN3 NDST2 BCAN CAV1 FOSL2 CHST3 F3 IDS ERRFI1 IGFBP1 HDLBP SERPINE1 NDST1 CSRP2 GPC4 CCNG2 ADORA2B TGFBI TPBG ALDOC PPP1R15A PGM2 NR3C1 PLIN2 HAS1 STBD1 BGN HACL2 AK4 NFIL3 ALDOB GALK1 JUN CCN1 FOXO3 MIF PKLR VEGFA KLF7 LALBA GRHPR BHLHE40 PAM GAA SLC37A4 ALDOA ATF3 KLHL24 AMPD3 XPNPEP1 IRS2 STC1 PGF DDIT4 PGK1 ZFP36 TPD52 INHA RRAGD NOCT KDELR3 KDM3A LDHA CP CAVIN1 HS3ST1 MT2A PLAUR NAGK PPP1R3C ERO1A ANKZF1 NDRG1 PDGFB CCN2 PHKG1 FOS PPFIA4 EXT1 SLC2A5 EFNA3 SLC25A1 CITED2 CXCR4 SELENBP1 MYH9 PLAC8 PGM1 PGAM2 LARGE1 GAPDHS GPI PPARGC1A GBE1 VHL GAPDH SDC4 BCL2 ENO3 SLC2A1 ANXA2 DTNA ADM IL6 MAFF LXN CA12 ENO1 ACKR3 ZNF292 ANGPTL4 NCAN BNIP3L CDKN1B S100A4 B3GALT6 BRS3 ETS1 GPC1 GYS1 PDK1 SDC2 EGFR TES PKP1 FAM162A HK2 MXI1 PFKFB3 GCNT2 ENO2 UGP2 HEXA HMOX1 NEDD4L VLDLR SAP30 MAP3K1 SULT2B1 ATP7A GCK PCK1 SLC6A6 DPYSL4 SCARB1 EDN2 CHST2 SDC3 GLRX TPI1 PYGM WSB1 PNRC1 DDIT3 CCN5 SIAH2 HOXB9 PRKCA TKTL1 IGFBP3 DCN PIM1 P4HA2 MT1E TGM2 TMEM45A TGFB3 SRPX B4GALNT2 COL5A1 RBPJ HSPA5 PFKP PRDX5 CDKN1A STC2 PDK3 HK1 TIPARP TPST2 CASP6 DUSP1 SLC2A3 JMJD6 ISG20 BTG1 IER3 LDHC RORA KLF6 EFNA1 GPC3 TNFAIP3
